Paper: PMC6374994
Gene lists read by software from the paper's tables and supplementary files (Rummagene). Names were converted to human gene symbols, whatever the organism studied; row order is not kept.

Column: LSA-2018-00229_TableS6.docx-0-Primer
Genes (7): CCL2, CXCL10, CXCL16, CXCR6, IL17A, IL6, TNF
